Source: Rummagene, which extracts columns of genes from supplementary tables. Genes are given as human symbols even where the study used another organism, and not in the table's order.

Genes (13): MT-ATP6 MT-ATP8 MT-CO1 MT-CO2 MT-CO3 MT-CYB MT-ND1 MT-ND2 MT-ND3 MT-ND4 MT-ND4L MT-ND5 MT-ND6
Column: DataSheet1.xlsx-Sheet1-Supplementary_Table_3_List_of_mitchondrial_genes_excluded_in_this_study

Paper: PMC13671945
